Paper: PMC9546315
Source: Rummagene, which extracts columns of genes from supplementary tables. Genes are given as human symbols even where the study used another organism, and not in the table's order.

Column: AJH-97-1215-s001.doc-1-CD
Caption: Reagents are described in Appendix **S1**  Appendix S1. Supporting information  Click here for additional data file
Genes (16): ABCB1, CD19, CD274, CD28, CD33, CD34, CD38, CD44, CD47, CD80, CD83, CD86, HAVCR2, PDCD1, PDCD1LG2, PTPRC
